Paper: PMC6904359
Source: Rummagene, which extracts columns of genes from supplementary tables. Genes are given as human symbols even where the study used another organism, and not in the table's order.

Column: DataSheet_1.xlsx-Table_S1-Table_S1_List_of_MRDS_genes
Caption: studies, so we regarded these genes as the most reliable dosage-sensitive (MRDS) genes ( **Supplementary Table 1**)  Click here for additional data file
Genes (849): ABHD17B, ABR, ACBD3, ACE2, ACTC1, ACTL6A, ACTL6B, ACTN1, ACTN2, ACTN4, ACTR1A, ACVR1, ACVR1B, ADAD1, ADAM22, ADAM23, ADAMTS2, ADCY1, ADGRB3, ADGRG2, ADGRL1, ADGRL2, AFF4, AGAP2, AGAP3, AGO1, AGO2, AHCYL1, AHCYL2, AKIRIN2, AKT3, ALAS1, ALCAM, AMMECR1, AMMECR1L, AMOT, ANGPT1, ANK1, ANK2, ANK3, ANKRD52, ANTXR1, AP1B1, APBB1, ARAP3, ARFGEF1, ARFGEF2, ARFIP2, ARHGAP17, ARHGAP26, ARHGAP31, ARHGAP35, ARHGAP44, ARHGEF11, ARHGEF12, ARHGEF2, ARHGEF3, ARHGEF6, ARID1A, ARID1B, ARID3B, ARID4A, ARK2C, ARNT, ARRB1, ARRDC3, ASAP2, ASIC1, ASTN1, ATAD2, ATF7IP, ATG16L1, ATL2, ATP11A, ATP11C, ATP1B1, ATP2A2, ATP2B1, ATP8B2, ATP9A, ATRN, ATXN2, ATXN7, AZIN1, B4GALT5, B4GALT6, BACE1, BACE2, BANP, BCAR3, BCL11B, BCR, BDNF, BLNK, BMAL1, BMP7, BMPR1B, BRD4, BRD7, BRINP1, BRINP2, BRPF1, BRWD1, BZW2, C2CD2L, CACNA1A, CACNA1E, CACNA2D1, CACNA2D2, CACNG2, CACNG3, CADM1, CADM2, CADM3, CADM4, CADPS2, CALCRL, CAMK2G, CAMSAP2, CAMSAP3, CAPN6, CAPRIN1, CBLB, CBLL1, CCND2, CCND3, CCNT1, CDC25A, CDC42BPB, CDH11, CDH20, CDH6, CDH9, CDK12, CDK17, CDK19, CDK2, CDK8, CELSR3, CERS2, CHD1, CHD3, CHD4, CHD5, CHD7, CHD8, CHUK, CLCN3, CLIP1, CLK3, CLOCK, CNKSR2, CNNM1, CNTN1, CNTN4, COL11A2, COL4A1, CORO1A, CORO1C, CPE, CPEB2, CPEB3, CPEB4, CPNE6, CPSF6, CREBBP, CRY2, CSF1R, CSK, CSMD3, CSNK1D, CTNNA1, CTNNB1, CTNND1, CTPS1, CUX2, CYFIP2, CYP26B1, CYRIB, CYTH1, DAAM1, DAAM2, DAB1, DAB2, DAB2IP, DCHS1, DCLK2, DCUN1D1, DCUN1D5, DDR2, DENND4B, DENND5A, DGKA, DGKZ, DIP2B, DLG1, DLG3, DLG4, DLGAP3, DLL1, DLL4, DLX1, DMXL1, DNAJB14, DNM2, DNMT3B, DOCK3, DOCK9, DOP1A, DPF1, DPF2, DPP10, DPP6, DPP8, DST, DUSP6, DYNC1LI1, DYRK1B, DYRK2, E2F1, E2F8, ECE1, EDNRA, EFEMP1, EFNB2, ELAVL2, ELMO1, ELOVL5, EML1, EMX2, EP300, EPC1, EPHA4, EPHA7, EPHB1, EPHB4, EPS15L1, ERBB2, ERLIN1, ERN1, ESCO1, ESR1, ESRP1, ESRRG, ETV6, EVL, EYA1, EYA3, F9, FAM120A, FBN1, FBN2, FBXL20, FBXO30, FBXO32, FBXW11, FCHO2, FCHSD2, FGF9, FGFR1, FGFR2, FHIP2A, FHOD3, FKBP4, FLNC, FLRT3, FLT1, FLT4, FMNL1, FNBP1L, FOXJ2, FOXJ3, FOXO1, FOXP2, FRMD5, FRMD7, FRS2, FST, FUBP1, FURIN, FXR2, FYN, FZD4, GABRA2, GABRA4, GABRB1, GABRB2, GATA2, GCM1, GDF11, GDF5, GFPT1, GIT1, GLRA2, GLS, GNA12, GNAI1, GNAL, GPBP1, GPC4, GPM6A, GRHL1, GRHL2, GRHL3, GRIA1, GRIA2, GRIA3, GRIA4, GRIK3, GRIP1, GRM1, GRM4, GSK3B, HACD2, HCN1, HDAC2, HDAC5, HECW1, HELZ, HERC4, HEY1, HGF, HIF1A, HIPK1, HIVEP1, HIVEP2, HNF4A, HNRNPA2B1, HNRNPU, HOMER1, HOOK3, HOXC6, HPN, HSPA12A, HSPA4, HSPH1, HTR1A, HYCC2, IGF2BP2, IGF2BP3, IKBKB, IKZF2, IKZF3, IKZF4, ILF3, INPP4A, IPO5, IQSEC1, IQSEC3, IRF8, ITGA5, JADE1, JADE2, JADE3, JAG1, JAK1, JAK2, JAKMIP2, JMJD1C, JPH3, KANSL1, KAT8, KCNB1, KCNH2, KCNH3, KCNH4, KCNH7, KCNQ4, KCTD1, KDM3A, KDM3B, KDM4A, KDM5A, KDM6A, KDM6B, KDM7A, KDR, KHDRBS1, KHSRP, KIF21B, KIF2A, KIF3C, KIF5A, KIRREL1, KIRREL3, KIT, KLF12, KLF6, KLF7, KLHL15, KLHL2, KLHL3, KMT2E, KPNA1, KPNA4, L3MBTL3, LAMC1, LAMP1, LATS1, LCORL, LCP1, LCP2, LDB2, LEF1, LGR4, LHX2, LHX6, LHX9, LIN54, LINGO1, LMNA, LMNB1, LMTK2, LMX1A, LONRF1, LOX, LRP12, LRP6, LRP8, LRRC4C, LRRC7, LTBP3, LYPLA2, MACROH2A2, MAML1, MAN1A2, MAP2K1, MAP3K12, MAP3K13, MAP3K9, MAP4K1, MAP4K4, MAPK1, MAPK8IP1, MBD2, MBNL1, MBNL2, MBTD1, MCU, MDGA1, MDM4, MECOM, MED12, MED13L, MFSD2A, MGAT5, MIER1, MIER3, MINK1, MITF, MMP16, MOV10, MPPED2, MRC2, MSI1, MTA2, MTCH1, MTCL2, MTF2, MTMR3, MTSS1, MYCN, MYH11, MYO18A, MYO9A, NAA15, NACC1, NCKAP1, NCOA1, NEDD4L, NELL2, NEO1, NFASC, NFATC3, NFATC4, NFIB, NFIX, NFKBIA, NFKBIZ, NGEF, NIPSNAP1, NKD1, NLGN2, NOL4, NOVA1, NPTN, NR1D1, NR2C1, NR2C2, NR2F2, NR4A1, NR4A2, NR5A2, NRAS, NRP1, NRXN2, NSD2, NSD3, NTRK2, OCRL, ONECUT2, OPN5, OSBPL6, OSGIN2, OTUD4, OTUD7A, PABPC1L, PACS1, PACSIN1, PAK3, PAK5, PALS2, PAPOLG, PAPPA, PARD3, PARP6, PAX5, PAX8, PCBP3, PCDH17, PCGF3, PCYT1B, PDE4D, PDE7B, PDE8B, PDLIM4, PDZRN3, PELI2, PHACTR3, PHC1, PHC3, PHF2, PHF21B, PHKA2, PHLPP1, PIAS2, PIK3AP1, PIK3CA, PIK3CB, PITPNB, PITPNM2, PITPNM3, PKD2, PKN2, PLCB1, PLCL2, PLK2, PLP1, PLPP3, PLPPR4, PLPPR5, PLXNA2, POGZ, POU2F1, PPARD, PPEF1, PPFIA2, PPM1E, PPP1R12A, PPP1R13B, PPP2R2B, PPP2R3A, PPP2R5C, PPP2R5D, PPP3CA, PPP3CB, PPP6R1, PPP6R3, PRDM16, PREX1, PRICKLE1, PRICKLE2, PRKAR1A, PRKAR2B, PRKCA, PRKCB, PRKCH, PRKCQ, PRKD2, PRMT8, PRPF40A, PSD, PSMA7, PSPC1, PTBP2, PTBP3, PTCHD1, PTK2B, PTPN12, PTPN4, PTPRA, PTPRM, PTPRU, PUM1, PUM2, PURG, PYGO1, RAB11A, RAB11FIP3, RAB11FIP4, RABEP1, RABGAP1, RALGPS1, RALGPS2, RANBP9, RAPGEF2, RAPGEF4, RAPGEF5, RARA, RARB, RARG, RASGEF1A, RASGRF1, RASGRP2, RAVER1, RBFOX1, RBFOX2, RBM15, RBM26, RBM47, RBM5, RBM6, RCOR1, RDH10, RDX, REEP1, REL, REPS2, RFX1, RFX2, RFX4, RGL1, RHEB, RIMS4, RIPOR2, RLF, RMND5A, RND1, RND3, RNF111, RNF121, RNF144A, RNF40, ROCK1, ROCK2, ROR1, RORA, RORB, RORC, RPS6KA5, RUFY3, RUNDC3A, RUNX1T1, RUNX2, RUSC2, RXRB, RXRG, SALL1, SCML2, SCN2A, SCN3A, SCN5A, SEC24B, SEMA3F, SEMA4D, SEMA6A, SEMA6D, SENP2, SENP3, SERBP1, SERPINC1, SERPING1, SERPINI1, SESN3, SFMBT1, SFMBT2, SGK1, SGTB, SH2B1, SH3GL2, SIK2, SIM1, SIN3A, SIN3B, SLC12A2, SLC12A5, SLC13A4, SLC17A7, SLC1A6, SLC25A25, SLC30A4, SLC38A1, SLC38A4, SLC41A2, SLC44A1, SLC4A1, SLC4A4, SLC4A8, SLC9A3, SLIT3, SLITRK1, SMAD2, SMAD7, SMARCA4, SMARCD2, SNX2, SORCS1, SOS1, SOS2, SOX9, SP1, SP2, SP4, SPAG9, SPATS2L, SPTAN1, SPTB, SRC, SRGAP1, SRPX2, SRSF1, ST3GAL2, ST7, STAG2, STAT3, STIM1, STK35, STMN2, STOX2, STRN, STRN4, STX1B, STXBP1, SULT4A1, SYDE1, SYK, SYT14, TAB2, TAB3, TAF4, TAMALIN, TANC2, TAOK2, TAOK3, TBC1D10B, TBK1, TBL1XR1, TBX18, TBX2, TBX21, TBX3, TBX5, TCF4, TEK, TENT4A, TESK1, TET3, TFAP2A, TFAP2C, TFAP2D, TFCP2L1, TFEB, TGFB2, TGFB3, THBS1, THRB, THSD7A, TIAM1, TIPARP, TLE1, TLE4, TLK1, TLK2, TLN1, TMEM39A, TMEM63B, TMEM63C, TMEM9B, TNFAIP3, TNIK, TNIP1, TNPO1, TNPO2, TNR, TNS1, TOMM40, TOX3, TP63, TRAF3, TRAM2, TRERF1, TRIM3, TRIM46, TRIM9, TRPC5, TSPAN5, TUT4, TUT7, UAP1, UBASH3B, UBE2Q1, UBE3A, UBQLN1, UBQLN4, UNC5A, USF2, USP19, USP3, USP33, USP46, VANGL2, VAV1, VIM, WASF2, WASF3, WASL, WDFY3, WEE1, WNT3, WNT5A, WWP2, WWTR1, XPO7, YTHDF2, YWHAB, YWHAG, ZBTB17, ZBTB18, ZC3H12B, ZC3H12C, ZC3H4, ZC3H7A, ZDHHC14, ZDHHC8, ZEB1, ZEB2, ZFHX4, ZFPM2, ZMYM2, ZMYM3, ZMYM4, ZNF362, ZNF423, ZNF608, ZNF609, ZNF629, ZNF687, ZNF704, ZNF710

Column: DataSheet_1.xlsx-Table_S1-Unnamed_1
Caption: studies, so we regarded these genes as the most reliable dosage-sensitive (MRDS) genes ( **Supplementary Table 1**)  Click here for additional data file
Genes (852): ABHD17B, ABR, ACACA, ACBD3, ACE2, ACTC1, ACTL6A, ACTL6B, ACTN1, ACTN2, ACTN4, ACTR1A, ACVR1, ACVR1B, ADAD1, ADAM22, ADAM23, ADAMTS2, ADCY1, ADGRB3, ADGRG2, ADGRL1, ADGRL2, AFF4, AGAP2, AGAP3, AGO1, AGO2, AHCYL1, AHCYL2, AKIRIN2, AKT3, ALAS1, ALCAM, AMMECR1, AMMECR1L, AMOT, ANGPT1, ANK1, ANK2, ANK3, ANKRD52, ANTXR1, AP1B1, APBB1, ARAP3, ARFGEF1, ARFGEF2, ARFIP2, ARHGAP17, ARHGAP26, ARHGAP31, ARHGAP35, ARHGAP44, ARHGEF11, ARHGEF12, ARHGEF2, ARHGEF3, ARHGEF6, ARID1A, ARID1B, ARID3B, ARID4A, ARK2C, ARNT, ARRB1, ARRDC3, ASAP2, ASIC1, ASTN1, ATAD2, ATF7IP, ATG16L1, ATL2, ATP11A, ATP11C, ATP1B1, ATP2A2, ATP2B1, ATP8B2, ATP9A, ATRN, ATXN2, ATXN7, AZIN1, B4GALT5, B4GALT6, BACE1, BACE2, BANP, BCAR3, BCL11B, BCR, BDNF, BLNK, BMAL1, BMP7, BMPR1B, BRD4, BRD7, BRINP1, BRINP2, BRPF1, BRWD1, BZW2, C2CD2L, CACNA1A, CACNA1E, CACNA2D1, CACNA2D2, CACNG2, CACNG3, CADM1, CADM2, CADM3, CADM4, CADPS2, CALCRL, CAMK2G, CAMSAP2, CAMSAP3, CAPN6, CAPRIN1, CBLB, CBLL1, CCND2, CCND3, CCNT1, CDC25A, CDC42BPB, CDH11, CDH20, CDH6, CDH9, CDK12, CDK17, CDK19, CDK2, CDK8, CELSR3, CERS2, CHD1, CHD3, CHD4, CHD5, CHD7, CHD8, CHUK, CLCN3, CLIP1, CLK3, CLOCK, CNKSR2, CNNM1, CNTN1, CNTN4, COL11A2, COL4A1, CORO1A, CORO1C, CPE, CPEB2, CPEB3, CPEB4, CPNE6, CPSF6, CREBBP, CRY2, CSF1R, CSK, CSMD3, CSNK1D, CTNNA1, CTNNB1, CTNND1, CTPS1, CUX2, CYFIP1, CYFIP2, CYP26B1, CYRIB, CYTH1, DAAM1, DAAM2, DAB1, DAB2, DAB2IP, DCHS1, DCLK2, DCUN1D1, DCUN1D5, DDR2, DENND4B, DENND5A, DGKA, DGKZ, DIP2B, DLG1, DLG3, DLG4, DLGAP3, DLL1, DLL4, DLX1, DMXL1, DNAJB14, DNM2, DNMT3B, DOCK3, DOCK9, DOP1A, DPF1, DPF2, DPP10, DPP6, DPP8, DST, DUSP6, DYNC1LI1, DYRK1B, DYRK2, E2F1, E2F8, ECE1, EDNRA, EFEMP1, EFNB2, ELAVL2, ELMO1, ELOVL5, EML1, EMX2, EP300, EPC1, EPHA4, EPHA7, EPHB1, EPHB4, EPS15L1, ERBB2, ERLIN1, ERN1, ESCO1, ESR1, ESRP1, ESRRG, ETV6, EVL, EYA1, EYA3, F9, FAM120A, FBN1, FBN2, FBXL20, FBXO30, FBXO32, FBXW11, FCHO2, FCHSD2, FGF9, FGFR1, FGFR2, FHIP2A, FHOD3, FKBP4, FLNC, FLRT3, FLT1, FLT4, FMNL1, FNBP1L, FOXJ2, FOXJ3, FOXO1, FOXP2, FRMD5, FRMD7, FRS2, FST, FUBP1, FURIN, FXR2, FYN, FZD4, GABRA2, GABRA4, GABRB1, GABRB2, GATA2, GCM1, GDF11, GDF5, GFPT1, GIT1, GLRA2, GLS, GNA12, GNAI1, GNAL, GPBP1, GPC4, GPM6A, GRHL1, GRHL2, GRHL3, GRIA1, GRIA2, GRIA3, GRIA4, GRIK3, GRIP1, GRM1, GRM4, GSK3B, HACD2, HCN1, HDAC2, HDAC5, HECW1, HELZ, HERC4, HEY1, HGF, HIF1A, HIPK1, HIVEP1, HIVEP2, HNF1B, HNF4A, HNRNPA2B1, HNRNPU, HOMER1, HOOK3, HOXC6, HPN, HSPA12A, HSPA4, HSPH1, HTR1A, HYCC2, IGF2BP2, IGF2BP3, IKBKB, IKZF2, IKZF3, IKZF4, ILF3, INPP4A, IPO5, IQSEC1, IQSEC3, IRF8, ITGA5, JADE1, JADE2, JADE3, JAG1, JAK1, JAK2, JAKMIP2, JMJD1C, JPH3, KANSL1, KAT8, KCNB1, KCNH2, KCNH3, KCNH4, KCNH7, KCNQ4, KCTD1, KDM3A, KDM3B, KDM4A, KDM5A, KDM6A, KDM6B, KDM7A, KDR, KHDRBS1, KHSRP, KIF21B, KIF2A, KIF3C, KIF5A, KIRREL1, KIRREL3, KIT, KLF12, KLF6, KLF7, KLHL15, KLHL2, KLHL3, KMT2E, KPNA1, KPNA4, L3MBTL3, LAMC1, LAMP1, LATS1, LCORL, LCP1, LCP2, LDB2, LEF1, LGR4, LHX2, LHX6, LHX9, LIN54, LINGO1, LMNA, LMNB1, LMTK2, LMX1A, LONRF1, LOX, LRP12, LRP6, LRP8, LRRC4C, LRRC7, LTBP3, LYPLA2, MACROH2A2, MAML1, MAN1A2, MAP2K1, MAP3K12, MAP3K13, MAP3K9, MAP4K1, MAP4K4, MAPK1, MAPK8IP1, MBD2, MBNL1, MBNL2, MBTD1, MCU, MDGA1, MDM4, MECOM, MED12, MED13L, MFSD2A, MGAT5, MIER1, MIER3, MINK1, MITF, MMP16, MOV10, MPPED2, MRC2, MSI1, MTA2, MTCH1, MTCL2, MTF2, MTMR3, MTSS1, MYCN, MYH11, MYO18A, MYO9A, NAA15, NACC1, NCKAP1, NCOA1, NEDD4L, NELL2, NEO1, NFASC, NFATC3, NFATC4, NFIB, NFIX, NFKBIA, NFKBIZ, NGEF, NIPSNAP1, NKD1, NLGN2, NOL4, NOVA1, NPTN, NR1D1, NR2C1, NR2C2, NR2F2, NR4A1, NR4A2, NR5A2, NRAS, NRP1, NRXN2, NSD2, NSD3, NTRK2, OCRL, ONECUT2, OPN5, OSBPL6, OSGIN2, OTUD4, OTUD7A, PABPC1L, PACS1, PACSIN1, PAK3, PAK5, PAPOLG, PAPPA, PARD3, PARP6, PAX5, PAX8, PCBP3, PCDH17, PCGF3, PCYT1B, PDE4D, PDE7B, PDE8B, PDLIM4, PDZRN3, PELI2, PHACTR3, PHC1, PHC3, PHF2, PHF21B, PHKA2, PHLPP1, PIAS2, PIK3AP1, PIK3CA, PIK3CB, PIP4K2B, PITPNB, PITPNM2, PITPNM3, PKD2, PKN2, PLCB1, PLCL2, PLK2, PLP1, PLPP3, PLPPR4, PLPPR5, PLXNA2, POGZ, POU2F1, PPARD, PPEF1, PPFIA2, PPM1E, PPP1R12A, PPP1R13B, PPP2R2B, PPP2R3A, PPP2R5C, PPP2R5D, PPP3CA, PPP3CB, PPP6R1, PPP6R3, PRDM16, PREX1, PRICKLE1, PRICKLE2, PRKAR1A, PRKAR2B, PRKCA, PRKCB, PRKCH, PRKCQ, PRKD2, PRMT8, PRPF40A, PSD, PSMA7, PSPC1, PTBP2, PTBP3, PTCHD1, PTK2B, PTPN12, PTPN4, PTPRA, PTPRM, PTPRU, PUM1, PUM2, PURG, PYGO1, RAB11A, RAB11FIP3, RAB11FIP4, RABEP1, RABGAP1, RALGPS1, RALGPS2, RANBP9, RAPGEF2, RAPGEF4, RAPGEF5, RARA, RARB, RARG, RASGEF1A, RASGRF1, RASGRP2, RAVER1, RBFOX1, RBFOX2, RBM15, RBM26, RBM47, RBM5, RBM6, RCOR1, RDH10, RDX, REEP1, REL, REPS2, RFX1, RFX2, RFX4, RGL1, RHEB, RIMS4, RIPOR2, RLF, RMND5A, RND1, RND3, RNF111, RNF121, RNF144A, RNF40, ROCK1, ROCK2, ROR1, RORA, RORB, RORC, RPS6KA5, RUFY3, RUNDC3A, RUNX1T1, RUNX2, RUSC2, RXRB, RXRG, SALL1, SCML2, SCN2A, SCN3A, SCN5A, SEC24B, SEMA3F, SEMA4D, SEMA6A, SEMA6D, SENP2, SENP3, SERBP1, SERPINC1, SERPING1, SERPINI1, SESN3, SFMBT1, SFMBT2, SGK1, SGTB, SH2B1, SH3GL2, SIK2, SIM1, SIN3A, SIN3B, SLC12A2, SLC12A5, SLC13A4, SLC17A7, SLC1A6, SLC25A25, SLC30A4, SLC38A1, SLC38A4, SLC41A2, SLC44A1, SLC4A1, SLC4A4, SLC4A8, SLC9A3, SLIT3, SLITRK1, SMAD2, SMAD7, SMARCA4, SMARCD2, SNX2, SORCS1, SOS1, SOS2, SOX9, SP1, SP2, SP4, SPAG9, SPATS2L, SPTAN1, SPTB, SRC, SRGAP1, SRPX2, SRSF1, ST3GAL2, ST7, STAG2, STAT3, STIM1, STK35, STMN2, STOX2, STRN, STRN4, STX1B, STXBP1, SULT4A1, SYDE1, SYK, SYT14, TAB2, TAB3, TAF4, TAMALIN, TANC2, TAOK2, TAOK3, TBC1D10B, TBK1, TBL1XR1, TBX18, TBX2, TBX21, TBX3, TBX5, TCF4, TEK, TENT4A, TESK1, TET3, TFAP2A, TFAP2C, TFAP2D, TFCP2L1, TFEB, TGFB2, TGFB3, THBS1, THRB, THSD7A, TIAM1, TIPARP, TLE1, TLE4, TLK1, TLK2, TLN1, TMEM39A, TMEM63B, TMEM63C, TMEM9B, TNFAIP3, TNIK, TNIP1, TNPO1, TNPO2, TNR, TNS1, TOMM40, TOX3, TP63, TRAF3, TRAM2, TRERF1, TRIM3, TRIM46, TRIM9, TRPC5, TSPAN5, TUT4, TUT7, UAP1, UBASH3B, UBE2Q1, UBE3A, UBQLN1, UBQLN4, UNC5A, USF2, USP19, USP3, USP33, USP46, VANGL2, VAV1, VIM, WASF2, WASF3, WASL, WDFY3, WEE1, WNT3, WNT5A, WWP2, WWTR1, XPO7, YTHDF2, YWHAB, YWHAG, ZBTB17, ZBTB18, ZC3H12B, ZC3H12C, ZC3H4, ZC3H7A, ZDHHC14, ZDHHC8, ZEB1, ZEB2, ZFHX4, ZFPM2, ZMYM2, ZMYM3, ZMYM4, ZNF362, ZNF423, ZNF608, ZNF609, ZNF629, ZNF687, ZNF704, ZNF710
